Gene lists read by software from the paper's tables and supplementary files (Rummagene). Names were converted to human gene symbols, whatever the organism studied; row order is not kept.

Genes (1398): A2M ABCA1 ABCA8 ABCG2 ABL2 ABTB2 ACE ACKR1 ACKR3 ACP5 ACSL1 ACSM3 ACTA2 ACTN2 ADAM15 ADAMTS1 ADAMTS18 ADAMTS4 ADAMTS5 ADAMTS9 ADAMTSL3 ADGRB3 ADGRE2 ADGRF1 ADGRF5 ADGRL2 ADGRL3 ADIRF ADM AEBP1 AFF3 AGBL4 AGR2 AGT AHNAK2 AIF1 AKAP12 AKR1C1 ALCAM ALDH1A1 ALDH1A3 ALDH2 ALKAL2 ALOX15B ALOX5 AMPD3 ANGPT1 ANGPT2 ANGPTL4 ANK2 ANK3 ANKRD28 ANKRD37 ANKS1B ANO1 ANXA1 ANXA2 ANXA3 AOAH AP1M2 AP1S3 AP4E1 APBB1IP APLP2 APOBEC3A APOC1 APOE APOLD1 APP AQP1 AQP5 ARC AREG ARG2 ARHGAP15 ARHGAP20 ARHGAP24 ARHGAP29 ARID5B ARL14 ARL15 ARL4C ARL4D ARL5B ARMCX3 ASPN ATF3 ATF5 ATP13A4 ATP1B1 ATP2C1 B3GNT5 BAALC BACH2 BAG3 BANK1 BASP1 BATF BCAT1 BCL11B BDKRB2 BEX2 BEX5 BGN BHLHE41 BICC1 BIRC3 BMAL2 BMP2 BMP6 BMP7 BNC2 BRIP1 BTG2 BTK C11orf96 C12orf75 C16orf89 C19orf33 C1QA C1QB C1R C1S C1orf116 C2 C2CD4B C3 C5AR1 C6orf132 C6orf141 C7 CA4 CABLES1 CACNB2 CADM1 CADPS2 CALCB CALCRL CALD1 CAMK2N1 CAMK4 CAPG CAPS CAV1 CAVIN2 CBLN1 CCDC102B CCDC138 CCDC3 CCDC80 CCDC85A CCL14 CCL2 CCL20 CCL22 CCL3 CCL3L1 CCL4 CCL4L2 CCL5 CCL8 CCNB1 CCND1 CCR1 CCSER1 CD109 CD14 CD2 CD22 CD24 CD247 CD34 CD36 CD37 CD3D CD40 CD52 CD55 CD69 CD7 CD70 CD74 CD79A CD83 CD8B CDA CDH1 CDH11 CDH13 CDH2 CDH4 CDH6 CDKN1A CDKN1C CDSN CEACAM1 CEBPA CEBPD CEMIP CENPE CENPF CFD CFH CGNL1 CH25H CHGB CHI3L1 CHI3L2 CHODL CHPT1 CHRM3 CHRNA7 CHST11 CHSY3 CIITA CITED1 CITED2 CITED4 CKB CKS2 CLDN1 CLDN10 CLDN16 CLDN3 CLDN4 CLDN5 CLDN7 CLDN9 CLEC14A CLEC2B CLEC2D CLIC2 CLIC3 CLIC4 CLIC5 CLSTN2 CLU CMYA5 CNGA1 CNKSR3 CNN1 CNTN4 CNTN6 COL12A1 COL14A1 COL15A1 COL18A1 COL19A1 COL1A1 COL1A2 COL21A1 COL3A1 COL4A1 COL4A2 COL5A2 COL6A1 COL6A2 COL6A3 COL8A1 COLEC12 COMP CORO1A COTL1 COX4I2 COXFA4L2 COXFA4L3 CPM CPNE4 CPVL CPXM1 CRABP1 CRABP2 CRADD CREB5 CREM CRIM1 CRIP1 CRISPLD2 CRLF1 CRTAC1 CRTAM CRYAB CSF1 CSGALNACT1 CSRP2 CST3 CST6 CSTB CTHRC1 CTSB CTSC CTSD CTSE CTSH CTSL CTSS CTSZ CX3CL1 CXADR CXCL1 CXCL10 CXCL11 CXCL12 CXCL14 CXCL16 CXCL17 CXCL2 CXCL3 CXCL8 CXCL9 CXCR4 CYB5D2 CYP1B1 CYP24A1 CYP4B1 CYSLTR2 CYTIP DAB2 DAPK1 DAPK2 DAPL1 DAPP1 DCBLD2 DCDC2 DCLK1 DCN DCSTAMP DDIT3 DDR2 DENND5A DEPP1 DEPTOR DERL3 DES DGKI DHRS3 DHRS9 DIAPH3 DIO1 DIO2 DKK1 DKK3 DLC1 DLG2 DLGAP1 DLGAP2 DLL4 DMD DMKN DMXL2 DNAAF1 DNAH12 DNAH2 DNAJA4 DNAJB4 DNASE1L3 DOCK4 DPP4 DPP6 DPYSL3 DSC2 DSE DSG2 DSP DST DTNA DUOXA2 DUSP1 DUSP14 DUSP2 DUSP4 DUSP6 DYSF EBF1 EBI3 ECM1 ECSCR EDA EDN1 EDNRA EDNRB EEPD1 EFEMP1 EFHD1 EFHD2 EFNA1 EFNB2 EGFL7 EGFR EGLN3 EGR1 EGR2 EGR3 EGR4 EHF EIF2AK3 EIF4E ELF3 ELK3 ELMO1 ELN EMCN EMILIN2 EMP1 ENG ENOX1 ENPP1 ENPP2 ENTREP1 EPAS1 EPB41L3 EPB41L5 EPCAM EPHA4 ERBB4 EREG ERG ERI2 ERO1B ERRFI1 ESM1 ESR1 ESRRG ETS2 EYA2 F2R F3 F5 FAAH2 FABP4 FABP5 FAM107A FAM107B FAM111B FAM167B FAM184A FAM20A FAM3C FAP FBN1 FBN2 FBP1 FBXL7 FCER1G FCGBP FCGR2A FCGR3A FCGR3B FCGRT FCN1 FCN3 FCRLB FGD4 FGF13 FGFBP1 FGFR2 FGL2 FHL2 FILIP1 FILIP1L FLRT2 FLRT3 FLT1 FMN1 FMNL2 FN1 FNDC1 FNIP2 FOLR2 FOS FOSL1 FOXE1 FOXQ1 FRMD3 FRMD4A FRMD5 FRZB FSCN1 FST FSTL1 FSTL4 FTL FUCA1 FXYD3 FYB1 G0S2 GAB2 GABBR2 GABRB2 GABRG3 GADD45A GADD45G GALNT15 GALNT18 GALNT5 GALNTL6 GAP43 GAS2L3 GAS7 GATA3 GBE1 GBP1 GBP4 GCHFR GCNT2 GDF15 GEM GFPT2 GFRA2 GGCT GGT5 GIMAP4 GIMAP7 GIPC2 GJA1 GJA4 GJB2 GLA GLCCI1 GLDN GLIPR1 GLIS3 GLUL GMEB2 GNG11 GNG2 GNLY GPAT3 GPC4 GPC5 GPC6 GPM6A GPNMB GPR132 GPR155 GPR157 GPR183 GPRC5A GPX3 GRAMD2B GRB10 GREB1L GRIK2 GRIP1 GRN GSN GUCY1A1 GULP1 GXYLT2 GZMA GZMB GZMH GZMK H1-2 H1-3 H2AC11 H2AC16 H4C3 H4C8 HAS2 HBA1 HBA2 HBB HBEGF HCAR2 HCAR3 HCST HDAC9 HEG1 HES1 HGF HHATL HHEX HLA-DMA HLA-DMB HLA-DOA HLA-DPA1 HLA-DPB1 HLA-DQA1 HLA-DQB1 HLA-DRA HLA-DRB1 HLA-DRB5 HLA-G HMGA1 HMGA2 HMMR HMOX1 HOMER1 HOPX HP HPGD HPGDS HRH1 HRK HS3ST1 HS6ST2 HSD11B1 HSD17B6 HSPA1A HSPA6 HSPB8 HSPD1 HSPG2 HSPH1 HTRA1 HYAL2 ICAM1 ICOS ID1 ID3 ID4 IDO1 IER3 IFI27 IFI30 IFI44L IFI6 IFIT1 IFIT2 IFIT3 IFITM3 IGF1 IGF2BP2 IGFBP2 IGFBP3 IGFBP4 IGFBP5 IGFBP6 IGFBP7 IGFN1 IGSF1 IL12RB2 IL18 IL1A IL1B IL1R1 IL1RAP IL1RAPL1 IL1RN IL2RA IL32 IL33R IL3RA IL4I1 IL6 IL7R INHBA INHBB INMT INPP4B INSIG1 INSR IQCJ-SCHIP1 IRF4 IRF6 IRF8 ISG15 ISLR ISM1 ITGA1 ITGA11 ITGA2 ITGA3 ITGA4 ITGA5 ITGA6 ITGA9 ITGAM ITGB6 ITGB8 ITGBL1 ITIH5 ITK ITM2A ITPKC IYD JAG1 JAG2 JARID2 JCAD JCHAIN KAZN KCND2 KCNE1 KCNE3 KCNIP4 KCNJ15 KCNJ16 KCNJ2 KCNMA1 KCNN4 KCNQ3 KCNQ5 KCNT2 KCTD12 KDR KHDRBS2 KIAA0319 KIAA1217 KIAA1671 KIF14 KIF26B KIT KLF2 KLF4 KLF5 KLF6 KLHL29 KLHL32 KLK1 KLK10 KLK7 KLRC1 KLRD1 KRT13 KRT17 KRT18 KRT19 KRT7 KRT8 KRT86 KYNU LAMA2 LAMA4 LAMB3 LAMC2 LAMP5 LAPTM5 LCN10 LCN12 LCN2 LCN6 LCP1 LCP2 LDB2 LDLR LDLRAD4 LEPR LGALS1 LGALS3 LGMN LHFPL2 LHFPL6 LIF LIFR LIMCH1 LIMS1 LIPA LIPG LIPH LMCD1 LMO2 LMO3 LMO7 LMOD1 LONRF2 LONRF3 LOX LOXL1 LPCAT2 LPL LPXN LRG1 LRP1 LRP1B LRP2 LRP4 LRRC23 LRRK2 LRRN3 LRTM3 LSAMP LST1 LTB LTBP1 LTBP2 LTBP4 LTC4S LUM LURAP1L LY9 LYN LYZ MACC1 MACROD2 MAFB MAGI2 MAL MAL2 MALL MAMLD1 MAN1A1 MANBA MAOA MAP1B MAP2 MAP3K8 MAPK13 MARCKS MCAM MCF2L MCF2L2 MCTP1 MDK MDM2 ME1 MECOM MEF2C MEGF9 MEIS2 MET MFGE8 MGAT4C MGP MGST1 MKI67 MLF1 MME MMP16 MMP2 MMP9 MMRN2 MNDA MOB3B MPPED2 MPZL2 MROH8 MS4A1 MS4A7 MSR1 MT1A MT1E MT1F MT1G MT1M MT1X MT2A MUC1 MUC15 MUC16 MUC20 MUC4 MUSTN1 MX1 MXD1 MXRA5 MXRA8 MYC MYH11 MYH14 MYL9 MYLK MYO1B MYO1E MYO1H MYOCD MYRIP MZB1 NAALADL2 NALF1 NAMPT NAV2 NBL1 NCAM1 NCAM2 NCEH1 NCOA7 NCOR2 NEBL NECTIN4 NEDD4L NEDD9 NEFM NEGR1 NET1 NETO1 NETO2 NEXN NFATC2 NFIB NFKB1 NFKBIA NFKBIZ NHERF2 NHSL1 NKAIN2 NKG7 NKX2-1 NKX2-8 NLGN1 NMB NMU NNMT NOSTRIN NOTCH3 NOX4 NPAS3 NPC2 NPDC1 NPHS1 NPL NPNT NPPC NPR3 NPW NR1D1 NR2F1 NR2F2 NR4A2 NR4A3 NRCAM NRG1 NRG3 NRP1 NRP2 NRXN3 NTM NTN4 NTNG1 NTRK2 NUPR1 NUSAP1 NXN OASL OCIAD2 OGFRL1 OLFML3 OPCML OSGIN2 OTOS OTUD1 OTULINL OVOL1 P3H2 PAK3 PALLD PALMD PAPPA PAPSS2 PARD6B PASK PATJ PAX8 PCDH10 PCDH17 PCDH7 PCDH9 PCLAF PCOLCE PCP4 PCSK1N PCSK2 PCSK5 PDE10A PDE1A PDE3B PDE4B PDE4C PDE4D PDE5A PDE7B PDE8B PDGFC PDGFD PDGFRB PDGFRL PDK4 PDLIM3 PDLIM4 PDZD2 PDZK1IP1 PDZRN3 PDZRN4 PEAK1 PEBP4 PECAM1 PEG10 PELI1 PERP PGAP1 PGBD5 PGF PHACTR1 PHEX PHLDA1 PHLDA2 PHLDB2 PID1 PIEZO2 PIK3R3 PILRA PKHD1L1 PKIA PKIB PKP4 PLA2G7 PLA2R1 PLAC8 PLAC9 PLAT PLAU PLAUR PLCB1 PLCB4 PLCL1 PLCXD3 PLD3 PLEKHG1 PLEKHO1 PLIN2 PLK2 PLN PLOD2 PLP1 PLPP1 PLPP3 PLTP PLVAP PLXDC2 PMAIP1 PNP PODXL POSTN POU2F2 PPARG PPIF PPL PPP1R14A PPP1R14C PPP1R36 PPP1R9A PRCP PRDM1 PRELP PREX2 PRICKLE1 PRKCB PRKCG PRKG1 PRMT8 PRMT9 PRR15 PRRG4 PRRX1 PRSS22 PRSS23 PSAP PSD3 PSTPIP2 PTCHD4 PTGDS PTGER4 PTGS2 PTN PTPN13 PTPN22 PTPRB PTPRC PTPRG PTTG1 PVALB PYCARD RAB11FIP1 RAB20 RAB25 RAB27B RAB31 RAB7A RAC2 RAI14 RALA RAMP2 RAMP3 RAPGEF1 RAPGEF5 RARRES1 RARRES2 RASAL2 RASD1 RASEF RASGEF1B RASSF4 RASSF6 RBFOX1 RBM47 RBP7 RBPJ RCAN1 RCAN2 RCAN3 RDH10 RDH12 REL RFLNB RGCC RGS1 RGS10 RGS16 RGS2 RGS4 RGS5 RGS6 RHEX RHOB RHOBTB3 RHOH RIMS2 RIPK2 RIPPLY3 RNASE1 RND1 RND3 RNF144B RNF150 RNF152 ROBO1 RP1 RRAD RRP12 RSAD2 RTKN2 RUNX1 RUNX3 RYR2 S100A1 S100A10 S100A11 S100A13 S100A14 S100A16 S100A2 S100A4 S100A8 S100A9 S100B SAA1 SAA2 SAMD4A SAMHD1 SAMSN1 SAT1 SCD SCEL SCG5 SCGB2A1 SCGB3A1 SCIN SCNN1A SCRN3 SCUBE3 SCX SDC1 SDC2 SDC4 SDK1 SELE SELENOP SEMA3A SEMA3C SEMA4A SEMA5A SERINC2 SERPINA1 SERPINB2 SERPINB9 SERPINE1 SERPINE2 SERPINF1 SFN SFRP1 SFTPB SGCD SGK1 SGMS2 SGPP2 SH2D4A SHISA2 SHROOM4 SIPA1L1 SKAP1 SLA SLC12A8 SLC14A1 SLC16A10 SLC16A9 SLC19A2 SLC1A2 SLC20A2 SLC25A44 SLC26A4 SLC26A7 SLC27A6 SLC2A14 SLC2A3 SLC34A2 SLC35F3 SLC40A1 SLC5A3 SLC6A14 SLC6A6 SLC7A5 SLC7A8 SLC8A2 SLC8B1 SLCO2A1 SLIT1 SLIT2 SLIT3 SLPI SMIM5 SMOC2 SNAI1 SNAP25 SNCG SNTG2 SNX22 SNX27 SOCS3 SOD2 SOD3 SORBS2 SORCS1 SORD SOX18 SOX4 SOX5 SOX9 SP140 SPARC SPARCL1 SPINT1 SPINT2 SPOCK1 SPOCK2 SPOCK3 SPRY1 SPTLC3 SRGAP1 SRGN SRPX SRPX2 ST14 ST3GAL5 ST6GAL2 ST6GALNAC3 STAB1 STAC STAT4 STC1 STEAP4 STK32A STK38L STMN1 STOX2 STX11 STXBP6 SUGCT SULF1 SYNPO2 SYT1 SYT14 TACSTD2 TAF4B TAGLN TBC1D4 TBX2 TCEAL7 TCERG1L TCF4 TCIM TENM1 TENM3 TENT5A TESC TET2 TEX14 TFF3 TFPI2 TFRC TG TGFA TGFB2 TGFBI TGFBR2 TGM2 THBD THBS1 THSD4 THSD7A THY1 TIGIT TIMP1 TIMP3 TIPARP TK1 TKTL1 TM4SF1 TM4SF4 TMCC3 TMEM100 TMEM163 TMEM176A TMEM176B TMEM178B TMEM215 TMEM233 TMEM59L TMPRSS4 TMTC1 TNC TNF TNFAIP2 TNFAIP3 TNFRSF10D TNFRSF11B TNFRSF12A TNFRSF18 TNFRSF1B TNFRSF4 TNFSF10 TNFSF13B TNFSF15 TNNC1 TNS3 TNS4 TOP2A TP53BP2 TP63 TPD52L1 TPM1 TPM2 TPO TPPP3 TPRG1 TRAF1 TREM1 TRIB1 TRPC6 TSC22D1 TSHR TSHZ2 TSPAN1 TSPAN7 TSTD1 TUBA1B TUBB3 TXN TXNDC5 TYMP TYMS TYROBP UACA UBD UBE2C UHRF1 ULBP1 UNC5C UPK3BL1 UPP1 USP54 VAV3 VCAM1 VCAN VEGFA VEGFC VGLL3 VSIG1 VWA1 VWF WARS1 WEE1 WFDC2 WWC1 WWTR1 XAF1 XBP1 XCL1 XCL2 XDH XKR4 XPR1 ZBED2 ZC3H12C ZCCHC12 ZEB1 ZEB2 ZFPM2 ZFYVE16 ZNF114 ZNF165 ZNF331 ZNF385D ZNF486 ZNF521 ZNF804A ZNF804B ZSCAN31
Column: Table_2.xlsx-Follicularcells_DEGs_TumorvsNon-Unnamed_0
Caption: Click here for additional data file

Genes (1829): A2M ABCA1 ABCA6 ABCA8 ABCA9 ABCB1 ABCC9 ABCG2 ABI3BP ABL2 ABTB2 ACE ACKR1 ACKR3 ACP5 ACSL1 ACSM3 ACTA2 ACTG2 ACTN2 ACVRL1 ACY3 ADAM12 ADAM15 ADAM23 ADAM28 ADAMDEC1 ADAMTS1 ADAMTS18 ADAMTS2 ADAMTS4 ADAMTS5 ADAMTS6 ADAMTS9 ADAMTSL1 ADAMTSL3 ADAP2 ADGRB3 ADGRE2 ADGRF1 ADGRF5 ADGRG6 ADGRL2 ADGRL3 ADGRL4 ADIRF ADM AEBP1 AFAP1L1 AFF3 AGBL4 AGPAT4 AGR2 AGT AHNAK2 AIF1 AKAP12 AKR1C1 ALCAM ALDH1A1 ALDH1A2 ALDH1A3 ALDH2 ALKAL2 ALOX15B ALOX5 ALOX5AP ALPL AMPD3 ANGPT1 ANGPT2 ANGPTL4 ANK2 ANK3 ANKRD22 ANKRD28 ANKRD33B ANKRD37 ANKS1B ANLN ANO1 ANO2 ANPEP ANTXR1 ANXA1 ANXA2 AOAH AP1M2 AP1S3 AP4E1 APBB1IP APLN APLNR APLP2 APOBEC3A APOC1 APOC2 APOD APOLD1 APP AQP1 AQP5 AQP9 ARC AREG ARG2 ARHGAP15 ARHGAP20 ARHGAP24 ARHGAP29 ARID5B ARL14 ARL15 ARL4C ARL4D ARL5B ARMCX3 ASPM ASPN ATF3 ATF5 ATP13A4 ATP1B1 ATP2C1 ATP8B4 AURKB AZU1 B3GNT5 BAALC BACH2 BAG3 BANK1 BASP1 BATF BCAT1 BCL11A BCL11B BCL2A1 BDKRB2 BEX2 BEX5 BGN BHLHE41 BICC1 BIRC3 BIRC5 BMAL2 BMP2 BMP5 BMP6 BMP7 BMX BNC2 BRCA2 BTG2 BTK BTNL9 C11orf96 C12orf75 C16orf89 C19orf33 C1QA C1QB C1QC C1R C1S C1orf116 C1orf162 C2 C2CD4B C3 C3AR1 C5AR1 C6orf132 C6orf141 C7 C9 CA2 CA4 CABLES1 CACNA1C CACNB2 CADM1 CADPS CADPS2 CALB2 CALCA CALCB CALCRL CALD1 CALHM6 CAMK2N1 CAMK4 CAPG CAPS CASQ2 CAV1 CAVIN2 CBLN1 CBLN4 CCDC102B CCDC138 CCDC80 CCDC85A CCDC88A CCL13 CCL14 CCL18 CCL19 CCL2 CCL20 CCL22 CCL23 CCL26 CCL3 CCL3L1 CCL4 CCL4L2 CCL5 CCL8 CCNA2 CCNB1 CCNB2 CCND1 CCR1 CCR6 CCR7 CCRL2 CCSER1 CD109 CD14 CD163 CD163L1 CD1C CD22 CD24 CD247 CD300A CD300E CD300LB CD34 CD36 CD37 CD38 CD3G CD40 CD40LG CD48 CD52 CD53 CD55 CD68 CD69 CD7 CD70 CD74 CD79A CD80 CD83 CD84 CD86 CD8B CD93 CDA CDC20 CDCA3 CDH1 CDH11 CDH13 CDH2 CDH4 CDH5 CDH6 CDK1 CDKN1A CDKN1C CDSN CEACAM1 CEBPA CEBPD CEMIP CENPE CENPF CEP55 CFD CFH CFP CGNL1 CH25H CHGB CHI3L1 CHI3L2 CHIT1 CHL1 CHODL CHPT1 CHRDL1 CHRM3 CHST11 CHSY3 CIITA CITED1 CITED4 CKAP2L CKB CLDN1 CLDN10 CLDN16 CLDN3 CLDN4 CLDN5 CLDN7 CLDN9 CLEC10A CLEC12A CLEC14A CLEC2B CLEC2D CLEC3B CLEC4E CLEC5A CLEC7A CLEC9A CLIC2 CLIC3 CLIC4 CLIC5 CLSPN CLSTN2 CLU CMKLR1 CMYA5 CNGA1 CNN1 CNTN4 CNTN6 COL10A1 COL11A1 COL12A1 COL14A1 COL15A1 COL18A1 COL19A1 COL1A1 COL1A2 COL21A1 COL22A1 COL25A1 COL3A1 COL4A1 COL4A2 COL5A1 COL5A2 COL5A3 COL6A1 COL6A2 COL6A3 COL8A1 COLEC11 COLEC12 COMP CORO1A COTL1 COX4I2 COXFA4L2 COXFA4L3 CP CPED1 CPM CPNE4 CPVL CPXM1 CPXM2 CR1 CRABP1 CRABP2 CRADD CREB5 CREM CRIM1 CRIP1 CRISPLD2 CRLF1 CRTAC1 CRTAM CRYAB CSF1 CSF1R CSF2RA CSF2RB CSF3R CSGALNACT1 CSRP2 CST3 CST6 CSTA CSTB CTHRC1 CTNNA3 CTSB CTSC CTSD CTSE CTSH CTSK CTSL CTSS CTSW CTSZ CX3CL1 CX3CR1 CXADR CXCL1 CXCL10 CXCL11 CXCL12 CXCL14 CXCL16 CXCL17 CXCL3 CXCL8 CXCL9 CXCR4 CXCR5 CXCR6 CYB5D2 CYBB CYGB CYP1B1 CYP24A1 CYP26B1 CYP27A1 CYP27B1 CYP4B1 CYSLTR2 CYTIP CYYR1 DAB2 DACH1 DAPK1 DAPK2 DAPL1 DAPP1 DCBLD2 DCDC2 DCLK1 DCN DCSTAMP DDIT3 DDR2 DENND5A DEPDC1 DEPP1 DEPTOR DERL3 DES DGKB DGKI DHRS3 DHRS9 DIAPH3 DIO1 DIO2 DKK1 DKK2 DKK3 DLC1 DLG2 DLGAP1 DLGAP2 DLL4 DMD DMKN DMXL2 DNAAF1 DNAH12 DNAH17 DNAH2 DNAI2 DNAJA4 DNAJB4 DNASE1L3 DOCK2 DOCK4 DOK6 DPP4 DPP6 DPT DPYSL3 DSC2 DSE DSG2 DSP DST DTHD1 DTL DTNA DUOXA2 DUSP1 DUSP14 DUSP2 DUSP4 DUSP6 DYSF EBF1 EBF2 EBI3 ECSCR EDA EDIL3 EDN1 EDNRA EDNRB EEPD1 EFEMP1 EFHD1 EFHD2 EFNA1 EFNB2 EGFL6 EGFL7 EGFLAM EGFR EGLN3 EGR1 EGR2 EGR3 EGR4 EHF EIF2AK3 EIF4E ELF3 ELK3 ELMO1 ELN EMCN EMILIN2 EMP1 ENG ENPEP ENPP1 ENPP2 ENTREP1 EPAS1 EPB41L3 EPB41L5 EPCAM EPHA3 EPHA4 ERBB4 EREG ERG ERI2 ERO1B ERRFI1 ESM1 ESR1 ESRRG ETS2 ETV3 EVI2B EXOC3L2 EYA2 F13A1 F2R F2RL3 F3 F5 FAAH2 FABP3 FABP4 FABP5 FAM107A FAM107B FAM110D FAM111B FAM167B FAM171A1 FAM184A FAM20A FAM3C FAP FBLN1 FBLN2 FBLN5 FBN1 FBN2 FBP1 FBXL7 FCER1A FCER1G FCGBP FCGR1A FCGR2A FCGR2B FCGR3A FCGR3B FCGRT FCN1 FCN3 FCRLB FERMT3 FFAR2 FGD4 FGD5 FGF13 FGF18 FGF7 FGFBP1 FGFBP2 FGFR2 FGL2 FGR FHL2 FIBIN FILIP1 FILIP1L FKBP11 FLRT2 FLRT3 FLT1 FMN1 FMNL2 FMO2 FMO3 FN1 FNDC1 FNIP2 FOLH1 FOLR2 FOS FOXE1 FOXP3 FOXQ1 FPR1 FPR2 FPR3 FRMD3 FRMD4A FRMD5 FRZB FSCN1 FST FSTL1 FSTL4 FUCA1 FXYD3 FYB1 G0S2 GAB2 GABBR2 GABRB2 GABRD GABRG3 GADD45A GADD45G GALNT15 GALNT18 GALNT5 GALNTL6 GAP43 GAS1 GAS2L3 GAS7 GATA2 GATA3 GBE1 GBP1 GBP4 GBP5 GCHFR GCNT2 GDF15 GEM GFOD1 GFPT2 GFRA2 GGCT GGT5 GIMAP4 GIMAP5 GIMAP6 GIMAP7 GIMAP8 GJA1 GJA4 GJA5 GJB2 GJC1 GK GLA GLCCI1 GLDN GLIPR1 GLIS3 GLUL GM2A GMEB2 GNA15 GNG11 GNG2 GNG4 GNLY GPAT3 GPC3 GPC4 GPC5 GPC6 GPM6A GPNMB GPR132 GPR155 GPR157 GPR18 GPR183 GPR34 GPR65 GPR84 GPRC5A GPRIN3 GPX3 GRAMD2B GRB10 GREB1L GREM1 GREM2 GRID2 GRIK2 GRIP1 GRM8 GRN GSN GTSE1 GUCY1A1 GUCY1A2 GULP1 GXYLT2 GZF1 GZMA GZMB GZMH GZMK H1-2 H1-3 H1-5 H2AC11 H2AC12 H2AC14 H2AC16 H3C8 H4C3 H4C8 HAMP HAS1 HAS2 HAVCR2 HBEGF HCAR2 HCAR3 HCK HCST HDAC9 HECW2 HEG1 HES1 HES5 HEY1 HGF HHATL HHEX HIGD1B HJURP HLA-DMA HLA-DMB HLA-DOA HLA-DPA1 HLA-DPB1 HLA-DQA1 HLA-DQB1 HLA-DRA HLA-DRB1 HLA-DRB5 HLA-G HMCN1 HMGA1 HMGA2 HMMR HMOX1 HNMT HOMER1 HOPX HP HPGD HPGDS HRH1 HRK HS3ST1 HS3ST2 HS6ST2 HSD11B1 HSD17B6 HSPA1A HSPA6 HSPB8 HSPD1 HSPG2 HSPH1 HTRA1 HTRA3 HYAL2 ICAM1 ICAM2 ICOS ID3 ID4 IDO1 IDO2 IER3 IFI27 IFI30 IFI44L IFI6 IFIT1 IFIT2 IFIT3 IFITM3 IFNG IGF1 IGF2BP2 IGFBP2 IGFBP3 IGFBP4 IGFBP5 IGFBP6 IGFBP7 IGFN1 IGSF1 IGSF21 IGSF6 IKZF1 IL10 IL12RB2 IL13 IL13RA2 IL18 IL1A IL1B IL1R1 IL1R2 IL1RAP IL1RAPL1 IL1RN IL2RA IL32 IL33 IL33R IL3RA IL4I1 IL6 IL7R INHBA INHBB INMT INPP4B INSIG1 INSR IQCJ-SCHIP1 IRAG1 IRAK3 IRF4 IRF6 IRF8 ISG15 ISLR ISM1 ITGA1 ITGA11 ITGA2 ITGA3 ITGA4 ITGA5 ITGA6 ITGA8 ITGA9 ITGAD ITGAM ITGAX ITGB2 ITGB6 ITGB8 ITGBL1 ITIH5 ITK ITM2A ITPKC IYD JAG1 JAG2 JAM2 JAML JARID2 JCAD JSRP1 KAZN KBTBD8 KCND2 KCNE1 KCNE3 KCNE4 KCNIP1 KCNIP4 KCNJ15 KCNJ16 KCNJ2 KCNJ6 KCNMA1 KCNN3 KCNN4 KCNQ3 KCNQ5 KCNT2 KCTD12 KDR KHDRBS2 KIAA0319 KIAA1217 KIAA1671 KIF11 KIF14 KIF15 KIF20A KIF26B KIFC1 KIT KLF2 KLF4 KLF5 KLF6 KLHL29 KLHL6 KLK1 KLK10 KLK7 KLRB1 KLRC1 KLRC2 KLRD1 KLRF1 KMO KRT13 KRT17 KRT18 KRT19 KRT7 KRT8 KRT81 KRT86 KYNU LAIR1 LAIR2 LAMA2 LAMA3 LAMA4 LAMB3 LAMC2 LAMP3 LAMP5 LAPTM5 LAT2 LCN10 LCN12 LCN2 LCN6 LCP1 LCP2 LDB2 LDLR LDLRAD4 LEPR LGALS2 LGALS3 LGALS9 LGMN LHFPL2 LHFPL6 LHX6 LIFR LILRA5 LILRB1 LILRB2 LILRB4 LILRB5 LIMCH1 LIMS1 LIMS2 LIPA LIPG LIPH LMCD1 LMO2 LMO3 LMO7 LMOD1 LONRF2 LONRF3 LOX LOXL1 LOXL2 LPCAT2 LPL LPXN LRG1 LRP1 LRP11 LRP1B LRP2 LRP4 LRRC23 LRRC25 LRRK2 LRRN3 LRTM3 LSAMP LSP1 LST1 LTB LTBP1 LTBP2 LTBP4 LTC4S LUM LURAP1L LUZP2 LXN LY86 LY9 LYN LYZ MACC1 MACROD2 MAFB MAGI2 MAL MAL2 MALL MAMLD1 MAN1A1 MANBA MAOA MAP1B MAP2 MAP3K8 MARCKS MARCO MATK MATN3 MCAM MCEMP1 MCF2L MCF2L2 MCOLN2 MCTP1 MDK MDM2 ME1 MECOM MEF2C MEGF9 MEIS2 MET MFAP4 MFAP5 MFGE8 MFSD12 MGAT4C MGP MKI67 MLF1 MME MMP11 MMP16 MMP19 MMP2 MMP9 MMRN1 MMRN2 MNDA MOB3B MPEG1 MPPED2 MPZL2 MRC1 MROH8 MS4A1 MS4A4A MS4A4E MS4A6A MS4A7 MSR1 MSRB3 MT1A MT1E MT1G MT1M MT1X MT2A MUC1 MUC15 MUC16 MUC20 MUC4 MUSTN1 MX1 MXD1 MXRA5 MXRA8 MYBL2 MYC MYCT1 MYH11 MYH14 MYL9 MYLK MYO1B MYO1E MYO1H MYOCD MYRIP MZB1 NAALADL2 NALF1 NAMPT NAV2 NAV3 NBL1 NCAM1 NCAM2 NCAPG NCEH1 NCF1 NCF2 NCKAP5 NCOA7 NCOR2 NEBL NECTIN4 NEDD4L NEDD9 NEFM NEGR1 NEK2 NES NET1 NETO1 NETO2 NEXMIF NEXN NFATC2 NFIB NFKB1 NFKBIA NFKBIZ NHERF2 NHSL1 NKAIN2 NKG7 NKX2-1 NKX2-8 NLGN1 NLRP3 NMB NMU NNMT NOSTRIN NOTCH3 NOTCH4 NOX4 NOX5 NPAS3 NPC2 NPDC1 NPHS1 NPL NPNT NPPC NPR3 NPW NR1D1 NR1H3 NR2F1 NR2F2 NR4A2 NR4A3 NRCAM NRG1 NRG3 NRN1 NRP1 NRP2 NRXN3 NTM NTN4 NTNG1 NTRK2 NUAK1 NUF2 NUPR1 NUSAP1 NXN OASL OCIAD2 OGFRL1 OGN OLFML2B OLFML3 OLR1 OMD OPCML OSCAR OSGIN2 OSM OTOS OTUD1 OTULINL OVOL1 OXTR P2RX1 P2RX7 P2RY10 P2RY13 P3H2 PADI2 PAK3 PALLD PALMD PAMR1 PAPPA PAPSS2 PARD6B PASK PATJ PAX5 PAX8 PBK PCDH10 PCDH17 PCDH7 PCDH9 PCLAF PCOLCE PCOLCE2 PCP4 PCSK1N PCSK2 PCSK5 PDCD1 PDE10A PDE1A PDE3A PDE3B PDE4B PDE4C PDE4D PDE5A PDE8B PDGFB PDGFC PDGFD PDGFRA PDGFRB PDGFRL PDK4 PDLIM3 PDLIM4 PDZD2 PDZK1IP1 PDZRN3 PDZRN4 PEAK1 PEBP4 PECAM1 PEG10 PELI1 PERP PGAP1 PGBD5 PGF PHACTR1 PHEX PHLDA1 PHLDA2 PHLDB2 PI16 PID1 PIEZO2 PIK3R3 PIK3R5 PILRA PKD1L1 PKHD1L1 PKIA PKIB PKP4 PLA1A PLA2G5 PLA2G7 PLA2R1 PLAC8 PLAC9 PLAT PLAU PLAUR PLBD1 PLCB1 PLCB4 PLCL1 PLD3 PLD4 PLEK PLEKHG1 PLEKHO1 PLIN2 PLK1 PLN PLOD2 PLP1 PLPP1 PLPP3 PLTP PLVAP PLXDC1 PLXDC2 PMAIP1 PNOC PNP PODN PODXL POSTN POU2AF1 POU2F2 PPARG PPIF PPL PPP1R14A PPP1R14C PPP1R36 PPP1R9A PRC1 PRCP PRDM1 PRELP PREX1 PREX2 PRF1 PRICKLE1 PRKCB PRKCG PRKG1 PRLR PRMT8 PRMT9 PROCR PRR15 PRR16 PRRG4 PRRX1 PRSS22 PRSS23 PRSS35 PSAP PSD3 PSTPIP2 PTAFR PTCHD4 PTGDS PTGER4 PTGIS PTGS2 PTHLH PTN PTPN13 PTPN22 PTPRB PTPRC PTPRG PTTG1 PTX3 PVALB PYCARD RAB11FIP1 RAB20 RAB25 RAB27B RAB31 RAB3C RAB42 RAB7A RAC2 RAI14 RALA RAMP2 RAMP3 RAPGEF1 RAPGEF4 RAPGEF5 RARRES1 RARRES2 RASAL2 RASD1 RASEF RASGEF1B RASGRF2 RASGRP3 RASSF4 RASSF6 RASSF9 RBFOX1 RBM47 RBP4 RBP7 RBPJ RCAN1 RCAN2 RCAN3 RDH10 RDH12 REL RERGL RFLNB RGCC RGS1 RGS10 RGS13 RGS16 RGS2 RGS4 RGS5 RGS6 RHEX RHOB RHOBTB3 RHOH RHOJ RIMS2 RIPK2 RIPPLY3 RNASE1 RNASE6 RND1 RND3 RNF144B RNF150 RNF152 ROBO1 ROBO2 ROBO4 RP1 RRAD RRM2 RRP12 RSAD2 RSPO3 RTKN2 RTN1 RUNX1 RUNX1T1 RUNX3 RYR2 S100A1 S100A10 S100A11 S100A13 S100A14 S100A16 S100A2 S100A4 S100A8 S100A9 S100B SAA1 SAA2 SAMD4A SAMD5 SAMHD1 SAMSN1 SAT1 SCD SCEL SCG2 SCG5 SCGB2A1 SCGB3A1 SCIN SCNN1A SCRN3 SCUBE3 SCX SDC1 SDC2 SDC4 SDK1 SDS SELE SELENOP SEMA3A SEMA3C SEMA3D SEMA3G SEMA4A SEMA5A SERINC2 SERPINA1 SERPINB9 SERPINE1 SERPINE2 SERPINF1 SEZ6L SFN SFRP1 SFRP2 SFRP4 SFTPB SGCD SGK1 SGMS2 SGPP2 SH2B3 SH2D4A SH3RF3 SHANK3 SHCBP1 SHISA2 SHROOM4 SIGLEC1 SIGLEC10 SIPA1L1 SIRPA SKAP1 SLA SLAMF1 SLAMF7 SLAMF8 SLC11A1 SLC12A8 SLC14A1 SLC15A3 SLC16A10 SLC16A9 SLC19A2 SLC1A2 SLC1A3 SLC20A2 SLC25A44 SLC26A4 SLC26A7 SLC27A6 SLC2A14 SLC2A3 SLC34A2 SLC35F3 SLC37A2 SLC38A11 SLC40A1 SLC5A3 SLC6A14 SLC6A6 SLC7A11 SLC7A5 SLC7A7 SLC7A8 SLC8A1 SLC8A2 SLC8B1 SLCO2A1 SLCO2B1 SLCO5A1 SLIT1 SLIT2 SLIT3 SLPI SMIM5 SMOC2 SNAI1 SNAP25 SNCG SNTG2 SNX10 SNX22 SNX27 SOCS3 SOD2 SOD3 SORBS2 SORCS1 SORD SOX11 SOX17 SOX18 SOX4 SOX5 SOX7 SOX9 SP140 SPARC SPARCL1 SPI1 SPIB SPINT1 SPINT2 SPOCD1 SPOCK1 SPOCK2 SPON2 SPP1 SPRY1 SPTLC3 SRGAP1 SRGN SRPX SRPX2 SSUH2 ST14 ST18 ST3GAL5 ST3GAL6 ST6GAL2 ST6GALNAC3 ST8SIA6 STAB1 STAC STAT4 STC1 STC2 STEAP1 STEAP4 STK32A STK38L STMN1 STOX2 STX11 STXBP6 SUGCT SULF1 SVEP1 SYNPO2 SYT1 SYT14 TACSTD2 TAF4B TAGAP TAGLN TAMALIN TASL TBC1D4 TBX2 TBXAS1 TCEAL2 TCEAL7 TCERG1L TCF4 TCHH TCIM TEK TENM1 TENM2 TENM3 TENT5A TESC TET2 TEX14 TFEC TFF3 TFPI TFPI2 TFRC TG TGFA TGFB2 TGFBI TGFBR2 TGM2 THBD THBS1 THBS2 THBS4 THSD4 THSD7A THSD7B THY1 TIE1 TIGIT TIMP3 TIPARP TIPE3 TK1 TKTL1 TLL1 TLR2 TLR4 TM4SF1 TM4SF18 TM4SF19 TM4SF4 TMCC3 TMEM100 TMEM119 TMEM163 TMEM176A TMEM176B TMEM178B TMEM204 TMEM215 TMEM233 TMEM255B TMEM52B TMEM59L TMEM88 TMPRSS4 TMSB15A TMTC1 TNC TNF TNFAIP2 TNFAIP3 TNFAIP6 TNFRSF10D TNFRSF11B TNFRSF12A TNFRSF13C TNFRSF18 TNFRSF1B TNFRSF4 TNFRSF9 TNFSF10 TNFSF13 TNFSF13B TNFSF14 TNFSF15 TNIP3 TNNC1 TNS3 TNS4 TNXB TOP2A TOX TP53BP2 TP63 TPD52L1 TPM1 TPM2 TPO TPPP3 TPRG1 TRAF1 TRAT1 TREM1 TREM2 TRH TRIB1 TRIM5 TROAP TRPC6 TSC22D1 TSHR TSHZ2 TSPAN1 TSPAN18 TSPAN2 TSPAN7 TSPAN8 TSTD1 TUBA1B TUBB2B TUBB3 TXN TXNDC5 TYMP TYROBP UBASH3B UBD UBE2C UHRF1 ULBP1 UNC5C UPK3BL1 UPP1 USP54 VAV3 VCAM1 VCAN VEGFA VEGFC VGLL3 VMO1 VSIG1 VSIG4 VWA1 VWF WARS1 WEE1 WFDC1 WFDC2 WWC1 WWTR1 XAF1 XBP1 XCL1 XCL2 XDH XKR4 XPR1 ZBED2 ZC3H12C ZCCHC12 ZEB1 ZEB2 ZFPM2 ZFYVE16 ZNF114 ZNF165 ZNF331 ZNF385D ZNF486 ZNF521 ZNF683 ZNF80 ZNF804A ZNF804B ZSCAN31
Column: Table_1.xlsx-thyroid_combined_markers-gene
Caption: Click here for additional data file

Genes (353): A2M ACKR3 ACVRL1 ADAM12 ADAM28 ADAP2 ADGRE2 ALCAM ALOX5 ALOX5AP ANK2 ANK3 ANKRD22 ANPEP APOBEC3A AQP9 AREG ARHGAP15 ARHGAP24 ARID5B ARL15 ARMCX3 ATP1B1 ATP2C1 ATP8B4 AZU1 BCL11B BMP6 BNC2 BTK C11orf96 C1QA C1QB C1QC C3AR1 C5AR1 CALCA CAMK4 CAPG CCL20 CCL22 CCL23 CCNB1 CCND1 CD163 CD300E CD36 CD37 CD53 CD55 CD74 CD79A CD83 CD84 CD8B CDA CFP CHIT1 CHST11 CITED1 CITED2 CLEC7A CLIC2 CLSPN CLU CPED1 CPM CSF1R CSGALNACT1 CST3 CTNNA3 CTSC CTSH CTSZ CXCL14 CXCL16 CXCR5 CYP1B1 CYP27B1 CYSLTR2 CYTIP DAB2 DAPK1 DDR2 DENND5A DEPTOR DLC1 DNAAF1 DNAH17 DNASE1L3 DPYSL3 DST DTHD1 DTNA EBF1 EEPD1 EFNB2 EGR2 EGR4 ELMO1 EMP1 ENPP2 EREG ERO1B ESR1 EYA2 FABP4 FAM184A FBP1 FCGRT FCN1 FERMT3 FGF13 FMN1 FMNL2 FOS FOSL1 FPR2 FPR3 FRMD4A FSTL4 FYB1 G0S2 GABRB2 GBE1 GFOD1 GFPT2 GIMAP4 GJB2 GLA GLCCI1 GNG2 GPC5 GPM6A GPR34 GPRC5A GRB10 GSN HAS1 HCK HEG1 HES1 HLA-DMA HLA-DMB HLA-DOA HLA-DPA1 HLA-DPB1 HLA-DQA1 HLA-DQB1 HLA-DRA HLA-DRB1 HLA-DRB5 HNMT HP HSD11B1 ICAM2 ICOS IFIT3 IGF2BP2 IGFBP2 IGSF21 IL10 IL18 IL1R1 IL1R2 IL1RN IL2RA IL3RA INPP4B INSR IQCJ-SCHIP1 IRAK3 ITGA1 ITGA5 ITGAD ITGAX ITK ITM2A JARID2 JCHAIN KAZN KCNMA1 KCNQ5 KCTD12 KDR KIAA1217 KIT KLF6 KLHL29 KLHL6 KLRD1 KRT17 LDLR LDLRAD4 LEPR LGALS9 LGMN LHFPL2 LHFPL6 LILRB2 LILRB4 LPCAT2 LPL LRG1 LRRC23 LSAMP LST1 LTBP1 LTC4S LY86 LYZ MAFB MAN1A1 MARCKS MARCO MCEMP1 MEGF9 MKI67 MS4A1 MS4A4A MS4A4E MS4A6A MSR1 MXD1 MYO1E MZB1 NCAM1 NCKAP5 NCOA7 NEDD4L NEDD9 NES NFATC2 NHSL1 NLRP3 NPC2 NRCAM NXN OGFRL1 OTULINL P2RX1 P2RX7 PAX5 PCOLCE2 PCSK5 PDE3B PDE4B PDGFC PEAK1 PGAP1 PHACTR1 PHLDB2 PID1 PIK3R3 PKIA PKP4 PLAC8 PLAU PLCB1 PLCL1 PLEKHO1 PLK2 PLPP3 PLTP PLVAP PLXDC2 PNOC POU2AF1 PRC1 PREX1 PRICKLE1 PRKCB PRLR PRR16 PSAP PTGER4 RAB31 RAB3C RAB7A RAPGEF5 RASAL2 RASGEF1B RASSF4 RBM47 RBP7 RBPJ RGS1 RGS10 RHOBTB3 RNASE6 RND3 RNF144B RNF152 RSPO3 RUNX1 RUNX3 S100A1 S100A8 S100A9 SAMSN1 SEMA3C SERPINF1 SGK1 SGMS2 SH3RF3 SLAMF8 SLC11A1 SLC1A3 SLC35F3 SLCO2B1 SLCO5A1 SLPI SNAI1 SNX27 SPARCL1 SPINT2 SPON2 SRGAP1 ST6GALNAC3 TBC1D4 TBXAS1 TCF4 TESC TEX14 TFEC TFPI2 TGFA TGM2 THBS1 TIE1 TIMP1 TK1 TKTL1 TM4SF19 TMEM176A TMEM176B TMTC1 TNF TNFAIP6 TNFRSF13C TNFRSF1B TNFSF13 TNFSF14 TNS3 TOP2A TREM1 TSHZ2 TUBA1B TUBB2B VCAN VEGFA WARS1 ZFPM2
Column: Table_3.xlsx-DEGs_myeloidcells_TumorvsNT-Unnamed_0
Caption: Click here for additional data file

Paper: PMC9065345
